Gene lists read by software from the paper's tables and supplementary files (Rummagene). Names were converted to human gene symbols, whatever the organism studied; row order is not kept.

Genes (357): A2M, ABCG2, ACADS, ACADVL, ACOT7, ACOX1, ADPGK, AGPAT1, AHSG, AK1, AK4, AKR1C3, ALB, ALCAM, ALDH2, ALDH8A1, ALPG, ALPP, ANKLE2, ANXA3, ANXA5, ANXA6, ANXA7, ANXA8L1, AP1S1, AP1S2, APOA1, APOH, AQP5, ARAP1, ARL6IP1, ARL8A, ARL8B, ARMCX3, ASS1, ATAD3B, ATG101, ATG9A, ATL2, ATP11B, ATP2A2, ATP5MJ, ATRX, B3GAT3, BCAM, BCL2L1, BPNT2, C19orf33, CAB39, CASP1, CASP3, CCDC175, CCDC6, CCNB1, CD151, CD320, CD9, CD99, CDH2, CDKN2AIP, CENPB, CEP68, CFAP100, CFAP58, CGAS, CHCHD4, CHMP4B, CISD1, CKB, COA4, COA7, COMMD5, COMT, COPS8, COQ5, CRABP2, CRIP1, CT45A6, CTSB, CTSC, CUL3, CYB5A, CYP1B1, CYRIB, DBT, DEF8, DHDDS, DHX33, DMBT1, DNAJB11, DOCK8, DUSP9, ECE1, ECHDC1, ECI1, EEF1A2, EIF2D, EIF4E2, ELL, EMC3, EMC7, EPB41L1, EPS8L2, ESRP2, F11R, F2, F5, FABP3, FAM177A1, FARP1, FARSB, FBXL20, FKBP2, FLNB, FMO1, FOLR1, FPGT, GALNT1, GDA, GGH, GIGYF2, GLRX5, GNB4, GOLPH3L, GSDME, GSTM1, GSTM3, GSTM4, GSTP1, GYS1, H1-0, H1-10, H2BC26, HACL1, HBA1, HBD, HDDC2, HEBP2, HINT2, HKDC1, HLA-A, HPDL, HROB, HSPA2, IAH1, ID1, IDH2, IDH3A, IMPA1, INTS7, ITGA5, ITGB4, ITIH4, JAGN1, JUND, KDELR2, KLF16, KLF5, KRT80, KRT81, L1CAM, LCP1, LDAH, LIMA1, LMNB2, LNPEP, LPL, LRP8, LRRC41, LRRFIP1, LXN, MAGEB1, MAGED2, MANF, MAOA, MAP1B, MCRIP2, MDC1, MDN1, MFF, MGLL, MGST1, MGST3, MICALL1, MICOS10, MIEN1, MRPL2, MRPL24, MRPL41, MRPL43, MRPL44, MRPL50, MRS2, MSLN, MSRA, MSRB3, MTHFD1L, MTHFD2, MUC13, MYBBP1A, MYCN, MYH14, MYLK, MYO15B, MYO6, NAPRT, NCBP2, NCS1, NDUFAF4, NFATC1, NHERF2, NMI, NOL11, NPC1, NPTN, NUCLEOLIN, OAS3, OCIAD2, OPA1, OR1M1, PAFAH1B2, PAGE1, PALMD, PARP14, PATJ, PBXIP1, PCBD1, PCYT1A, PCYT2, PDCD4, PDF, PDIA4, PGRMC1, PGRMC2, PHB1, PHB2, PIH1D1, PIK3C2B, PIN4, PKN1, PLIN4, PLOD2, PODXL, POLR1F, POR, POTEE, PPA1, PPL, PPP1R3D, PPP2CB, PPP4R2, PRXL2A, PSCA, PSD3, PSMB10, PSMB8, PSMB9, PSME1, PSME2, PTDSS2, PTGS1, PTMA, PTPA, PTPRF, PYGB, QTRT2, RAB10, RBM19, RBPMS, RCC1L, RCN3, REEP5, RNASEH2C, RPF2, RPL7L1, RPS6KA4, RRAS, RRP9, RRS1, S100P, SAMD9, SCAMP4, SCCPDH, SCN4A, SCRN1, SCYL1, SDHB, SEC24D, SELENBP1, SERPINC1, SERPINF2, SIRT1, SKP2, SLC1A1, SLC22A8, SLC25A22, SLC29A1, SLC35A2, SLC43A3, SNX8, SORT1, SPCS1, SQOR, SSH3, STAT1, STAT5A, STEAP4, STMN2, STRN4, STXBP6, TAF9, TAPBP, TBL1X, TF, TFCP2, TFRC, TGFB1I1, TGFBI, THBS1, TIMM13, TIMM17A, TIMM8B, TMF1, TMOD2, TMT1A, TMT1B, TOP1MT, TRIM23, TRIM29, TRIM32, TRIP12, TRMU, TSR2, TST, TTI1, TUBB3, TWNK, TXN, TXNDC5, UBE2D1, UBE2L6, UBE2S, UHRF2, VASN, VAV2, VIM, VPS50, VRK2, VTN, VWA5A, WDR43, WDR46, YAP1, ZMAT2, ZMYM4, ZNF718, ZNF787
Column: mmc7.xlsx-Sheet1-Unnamed_1; mmc7.xlsx-Sheet1-Unnamed_14

Genes (1237): AARS1, AATF, ABCB9, ABCD3, ABCE1, ABCF1, ABCF2, ABHD14B, ABLIM3, ACAA2, ACADM, ACADVL, ACAT1, ACIN1, ACOT7, ACOT9, ACSL3, ACTA1, ACTB, ACTG1, ACTL6A, ACTN1, ACTN4, ACTR2, ACTR3, ACVR2B, ADAR, AGO2, AGPS, AHCTF1, AHCY, AHNAK, AHSA1, AIFM1, AIMP2, AK2, AKAP9, AKR1B1, AKR1C1, ALDH18A1, ALDH1B1, ALDH2, ALDH7A1, ALDOA, ALG1, ALOX12B, ALPP, ALYREF, ANGPTL4, ANP32E, ANXA1, ANXA11, ANXA2, ANXA5, ANXA7, AP2B1, AP2M1, APOBEC3C, AQP5, ARCN1, ARF3, ARF4, ARG1, ARHGAP29, ARL1, ARL6IP5, ARPC1B, ARPC4, ASCC1, ASS1, ATAD2, ATAD3A, ATAD3B, ATL3, ATP1A1, ATP2A2, ATP5F1A, ATP5F1B, ATP5F1C, ATP5F1D, ATP5MF, ATP5MG, ATP5MK, ATP5PB, ATP5PO, ATP6V1A, AURKB, AZGP1, B2M, B4GALT2, B4GALT6, BAG2, BANF1, BASP1, BAZ1B, BCLAF1, BLMH, BOD1L1, BOLA2B, BOP1, BRIX1, BSG, BUB3, BUD31, BYSL, C1QBP, C3, C4A, C4BPB, CACYBP, CAD, CALM3, CALML3, CALML5, CALR, CANX, CAPG, CAPN2, CAPRIN1, CAPZA1, CAPZA2, CAPZB, CASP14, CAT, CAVIN1, CBX3, CCAR2, CCDC112, CCDC170, CCN1, CCT2, CCT3, CCT4, CCT5, CCT6A, CCT6B, CCT7, CCT8, CDA, CDC42, CDC5L, CDK1, CDSN, CEBPB, CEBPZ, CENPV, CEP55, CFL1, CGAS, CHCHD3, CHD4, CHERP, CHTOP, CIT, CITED2, CKAP4, CKMT1B, CLIC1, CLPB, CLPX, CLTC, CMAS, CMPK2, CNBP, CNOT11, CNP, CNTN1, COASY, COIL, COL1A1, COL1A2, COL3A1, COL4A1, COL4A2, COPA, COPB1, COPB2, COPG1, CORO1C, COX4I1, COX6A1, COX7A2, COXFA4, COXFA4L2, CPNE1, CPNE3, CPS1, CPT1A, CREBRF, CRIP1, CRIP2, CRYBG3, CS, CSDE1, CSE1L, CSN2, CSNK1A1, CSNK2A2, CSNK2B, CSRP1, CSTB, CTNND1, CTPS1, CTSD, CTTN, CTTNBP2NL, CXXC4, CYC1, DAAM2, DAP3, DARS1, DARS2, DAZAP1, DBF4B, DBN1, DCAF13, DCD, DDB1, DDOST, DDX1, DDX17, DDX18, DDX21, DDX27, DDX31, DDX39B, DDX3X, DDX46, DDX47, DDX5, DDX50, DDX51, DDX52, DDX54, DDX56, DDX6, DECR2, DEK, DHX15, DHX30, DHX9, DIAPH1, DKC1, DLAT, DLST, DNAH14, DNAJA1, DNAJA2, DNAJA3, DNAJB11, DNAJC7, DNAJC9, DNM1L, DNMT3L, DPM1, DPYSL2, DRC7, DSC1, DSG1, DSG2, DSP, DSTN, DYNC1H1, DYNLL1, EBNA1BP2, EBP, ECHS1, ECI1, ECI2, EED, EEF1A2, EEF1B2, EEF1D, EEF1E1, EEF1G, EEF2, EFHD2, EFTUD2, EGFR, EHD1, EHD2, EIF1AX, EIF2S1, EIF2S2, EIF2S3B, EIF3B, EIF3C, EIF3D, EIF3F, EIF3L, EIF3M, EIF4A1, EIF4A2, EIF4A3, EIF4G1, EIF4G2, EIF4H, EIF5A, EIF5B, EIF6, ELAVL1, ELF1, ELOB, ELOVL5, EMD, ENO1, EPPK1, EPRS1, ERGIC1, ERH, ERLIN2, ESYT1, ETFA, ETFB, ETHE1, EWSR1, EXOSC10, EXOSC6, EXOSC7, FABP3, FABP5, FAF2, FAHD2A, FAM120A, FAM162A, FAR1, FASN, FBL, FBLL1, FEN1, FGB, FGFR1, FGG, FH, FHL2, FLII, FLNA, FLNB, FN1, FN3K, FOLR1, FOXN3, FSCN1, FTH1, FTSJ3, FUBP1, FUBP3, FUS, FXR1, G3BP1, G3BP2, GABARAPL2, GALR2, GANAB, GAPDH, GAR1, GARS1, GART, GATAD2A, GATAD2B, GCLM, GCN1, GET3, GFM1, GFPT1, GFPT2, GLS, GLS2, GLUL, GLYR1, GMPS, GNAI2, GNB2, GNE, GNL3, GNL3L, GOLGA2, GOT2, GPATCH4, GPRC5A, GPX1, GPX4, GRID1, GRWD1, GSDMA, GSPT1, GSTK1, GSTM3, GSTO1, GSTP1, GTF2I, GTPBP4, GYS1, GZMB, H1-0, H1-2, H1-3, H1-4, H1-5, H2AC14, H2AC19, H2AC21, H2AX, H2AZ2, H2BC14, H2BC21, H3-3B, H3-7, H3C12, H3C13, H4C16, HADHA, HADHB, HARS2, HBA2, HDAC1, HEATR1, HERC5, HINT1, HK2, HKDC1, HLA-A, HLA-B, HLA-C, HLTF, HMCES, HMGB1, HMGN2, HNRNPA0, HNRNPA1, HNRNPA2B1, HNRNPA3, HNRNPAB, HNRNPC, HNRNPD, HNRNPDL, HNRNPF, HNRNPH1, HNRNPH2, HNRNPH3, HNRNPK, HNRNPL, HNRNPM, HNRNPR, HNRNPU, HNRNPUL1, HNRNPUL2, HPR, HSD17B10, HSD17B4, HSDL2, HSP90AA1, HSP90AB1, HSP90B1, HSPA1B, HSPA5, HSPA6, HSPA8, HSPA9, HSPB1, HSPD1, HSPE1, HSPG2, HSPH1, HTATIP2, IARS1, IARS2, IDH2, IDH3A, IDH3B, IFI16, IGLL5, ILF2, ILF3, IMMT, IMP3, IMP4, IMPDH2, INA, IPO5, IPO7, IQGAP1, ISG15, ITGA5, ITGB4, ITPR3, IVL, JUP, KARS1, KCNA7, KDELR2, KDM5D, KHDRBS1, KHSRP, KIF14, KIF22, KIF23, KIF2C, KIF5C, KNOP1, KPLCE, KPNA1, KPNA2, KPNB1, KPRP, KRR1, KRT18, LARP4, LAS1L, LASP1, LBR, LCP1, LDHA, LDHB, LETM1, LGALS1, LGALS3, LGALS3BP, LGALS7B, LIMA1, LMNA, LMNB1, LMO7, LONP2, LPCAT1, LRPPRC, LRRC59, LRRFIP2, LRTM3, LUC7L2, LY6K, LY6S, LYAR, LYZ, MACO1, MACROH2A1, MAGEB2, MAGOH, MAK16, MAP2K3, MAP4, MAPT, MARCHF7, MARS1, MAT2A, MATR3, MCF2L2, MCM2, MCM3, MCM4, MCM5, MCM6, MCM7, MDC1, MDH1, MDH2, METAP2, MGST3, MIF, MILR1, MISP, MKI67, MON2, MPRIP, MROH2B, MRPL1, MRPL11, MRPL14, MRPL16, MRPL19, MRPL37, MRPL38, MRPL39, MRPL44, MRPL46, MRPS2, MRPS21, MRPS23, MRPS27, MRPS7, MRPS9, MSH2, MSH6, MSN, MT-CO2, MTCH2, MTHFD1, MTPN, MVP, MYBBP1A, MYH10, MYH14, MYH9, MYL12A, MYL6, MYO18A, MYO1B, MYO1C, MYO1E, MYO1G, MYOF, NAA16, NACA, NADK, NADK2, NAP1L4, NARS1, NAT10, NCCRP1, NCOA3, NDUFA9, NDUFAF2, NDUFS2, NDUFS3, NDUFS7, NEURL2, NHP2, NIFK, NIP7, NME1, NME2, NNT, NOC2L, NOC3L, NOL11, NOL6, NOL7, NOL8, NOLC1, NONO, NOP10, NOP14, NOP16, NOP2, NOP56, NOP58, NPEPPS, NPM1, NPM3, NPNT, NPY1R, NSMCE1, NSUN2, NUCLEOLIN, NUDC, NUDT16L1, NUDT21, NUMA1, NUP107, NUP153, NUP155, NUP160, NUP205, NUP210, NUP214, NUP43, NUP85, NUP88, NUP93, NUP98, OAS3, OASL, OGDH, OR10J4, OXA1L, OXCT1, OXSR1, P4HB, PA2G4, PABPC1, PABPN1, PACSIN3, PAFAH1B3, PAICS, PAIP1, PAM16, PANK3, PARP1, PCBP1, PCBP2, PCBP3, PCNA, PDCD11, PDCD6, PDCD6IP, PDHA1, PDHB, PDIA3, PDIA6, PDLIM7, PES1, PFDN2, PFKL, PFKM, PFKP, PFN1, PGAM1, PGAM5, PGK1, PHB1, PHB2, PHF5A, PHGDH, PHIP, PHLDB2, PI16, PINX1, PIP, PKDREJ, PKM, PKP1, PKP2, PKP3, PLEC, PLG, PLS3, PMPCA, PMPCB, PNN, PNO1, PNPT1, POF1B, POLR1B, POLR1D, POLR1E, POLR2H, POLR2L, POTEG, PPA1, PPA2, PPAN, PPIA, PPIB, PPL, PPP1CA, PPP1CB, PPP1CC, PPP1R12A, PPP1R13L, PPP1R9B, PPP2CA, PPP2R1A, PPP2R2A, PRC1, PRCC, PRDX1, PRDX2, PRDX3, PRDX4, PRDX5, PRDX6, PRG4, PRICKLE2, PRKCSH, PRKDC, PRMT1, PRMT5, PRPF19, PRPF6, PRPF8, PRPS1, PRPS2, PRSS23, PRSS3, PSAP, PSIP1, PSMA1, PSMA5, PSMA7, PSMC1, PSMC2, PSMC3, PSMC5, PSMC6, PSMD11, PSMD13, PSMD2, PSMD3, PSMD5, PSME1, PTBP1, PTGES, PTGES2, PTGES3, PTH1R, PTMA, PTPMT1, PTPN1, PUM1, PUM3, PWP1, PWP2, PYCR1, PZP, QARS1, QSOX1, RAB10, RAB11A, RAB13, RAB14, RAB1B, RAB21, RAB2A, RAB30, RAB5A, RAB5C, RAB6B, RAB7A, RAB9A, RAC1, RACGAP1, RACK1, RALGAPA2, RALY, RAN, RANBP1, RANBP2, RANGAP1, RAP1A, RARS1, RBBP7, RBM14, RBM28, RBM34, RBM39, RBM8A, RBMX, RCC1, RCC2, RCN1, RELA, RER1, RFC3, RFC5, RGPD3, RHEB, RHOC, RHOG, RIN2, RNGTT, RNH1, RNPS1, RO60, RPA1, RPA2, RPA3, RPL10, RPL10A, RPL11, RPL12, RPL13, RPL13A, RPL14, RPL15, RPL17, RPL18, RPL18A, RPL19, RPL21, RPL22, RPL23, RPL23A, RPL24, RPL26L1, RPL27, RPL27A, RPL28, RPL3, RPL30, RPL31, RPL32, RPL34, RPL35, RPL35A, RPL36, RPL36AL, RPL37A, RPL38, RPL4, RPL5, RPL6, RPL7, RPL7A, RPL7L1, RPL8, RPLP0, RPLP1, RPLP2, RPN1, RPN2, RPP30, RPS10, RPS11, RPS12, RPS13, RPS14, RPS15, RPS15A, RPS16, RPS17, RPS18, RPS19, RPS2, RPS20, RPS23, RPS24, RPS25, RPS26, RPS27, RPS27A, RPS27L, RPS28, RPS3, RPS3A, RPS4X, RPS5, RPS6, RPS7, RPS8, RPS9, RPSA, RRM1, RRP1, RRP12, RRP15, RRP1B, RRP7A, RRP8, RRP9, RRS1, RSL1D1, RSL24D1, RTCB, RTRAF, RUVBL1, RUVBL2, S100A10, S100A11, S100A14, S100A16, S100A4, S100A6, S100A7, S100A8, S100A9, S100P, S100Z, SACK1B, SACK1H, SAFB, SAP18, SAR1B, SARS1, SARS2, SART1, SCCPDH, SCP2, SCYL1, SDHA, SDR9C7, SEC11A, SEC13, SEC22B, SEC23A, SEC23B, SEC24C, SEC61A1, SEC61B, SEC61G, SEH1L, SEMA3B, SENP1, SEPTIN9, SERBP1, SERPINB12, SERPINB3, SERPINB4, SERPINB6, SERPINE1, SERPINH1, SET, SF1, SF3A3, SF3B1, SF3B3, SF3B6, SFN, SFPQ, SFXN1, SFXN3, SHCBP1, SHCBP1L, SHMT2, SLC16A1, SLC16A3, SLC25A1, SLC25A11, SLC25A13, SLC25A24, SLC25A3, SLC25A4, SLC25A5, SLC25A6, SLC3A2, SLC7A5, SLIRP, SLK, SLTM, SMARCA2, SMARCA5, SMARCB1, SMC1A, SMC2, SMC3, SMC4, SMTNL2, SND1, SNRNP200, SNRNP40, SNRPD1, SNRPD2, SNRPD3, SNRPE, SNRPF, SNRPG, SNRPN, SNU13, SNW1, SNX2, SOCS4, SOD1, SPATA7, SPATC1L, SPATS2L, SPCS3, SPOUT1, SPRR1A, SPRR2A, SPRR2F, SPTAN1, SPTBN1, SPTLC3, SQOR, SQSTM1, SRBD1, SRI, SRP14, SRP9, SRPRA, SRPRB, SRRM2, SRRT, SRSF1, SRSF3, SRSF4, SRSF7, SRSF9, SSB, SSBP1, SSR1, SSR4, SSRP1, STAB2, STEAP2, STIP1, STK26, STMN2, STMN4, STOML2, STON2, STRAP, STT3B, SUB1, SUCLG1, SUGP1, SUGT1, SUMO4, SUPT16H, SUPV3L1, SURF4, SYNCRIP, TAAR9, TACO1, TAF15, TAGLN2, TALDO1, TAP2, TAPBP, TARDBP, TARS1, TBCCD1, TBL3, TCOF1, TCP1, TECR, TEKTIP1, TEX11, TFAM, TFB2M, TFG, TFRC, TGM1, TGM2, TGM3, THRAP3, TIMP3, TKT, TMED10, TMED2, TMEM33, TMOD3, TMPO, TMSB10, TMSB4X, TNPO1, TOMM22, TOMM40, TOP1, TOP2A, TOP2B, TP63, TPH2, TPI1, TPM1, TPM3, TPM4, TPR, TPT1, TPX2, TRA2A, TRA2B, TRAP1, TRIAP1, TRIM21, TRIM23, TRIM26, TRIM27, TRIM28, TRIM29, TRIP13, TRIP6, TRMT10C, TRMT112, TSFM, TSLIG3A, TSLIG3B, TSPAN16, TST, TTF1, TTN, TUBA1A, TUBA1B, TUBA1C, TUBA4A, TUBAL3, TUBB, TUBB4B, TUBB6, TUBB8, TUFM, TVP23A, TWF1, TXN, TXNDC17, TXNRD1, TYMP, TYMS, U2AF1, U2AF2, U2SURP, UACA, UBA1, UBA52, UBE2I, UBE2M, UBTF, UFD1, UGDH, UGGT1, UHRF1, UMPS, UPF1, UQCC5, UQCRC1, UQCRC2, UQCRH, URB1, URB2, USP12, USP17L23, UTP11, UTP15, UTP18, UTP20, UTP4, UTP6, VARS1, VASP, VAT1, VCL, VCP, VDAC1, VDAC2, VDAC3, VIM, VN1R5, VPS13A, VPS25, VPS35, WDR1, WDR12, WDR3, WDR36, WDR43, WDR75, WDR77, WNT5A, WSCD2, XIRP2, XPO1, XRCC5, XRCC6, XRN2, YARS1, YBX1, YWHAE, YWHAQ, YWHAZ, ZC3HAV1, ZDHHC5, ZNF185, ZNF317, ZNF326, ZNF507, ZNF622, ZNF638, ZYX
Column: mmc9.xlsx-Sheet1-Unnamed_2

Genes (141): ACTB, ACTC1, ACTG1, ALDOA, ANXA1, ANXA2, ARF1, ARG1, ASS1, ATP5F1A, ATP5F1B, AZGP1, C4BPB, CALM2, CALML5, CASP14, CCT7, CDRT4, CFL1, CKB, CLN5, COL1A1, COL1A2, COL3A1, CPS1, CSTB, DCD, DDX3X, DHX9, DSG1, DSP, ECD, EEF1A1, EIF4A1, ENO1, EPPK1, FABP5, FARSA, FAXDC2, FERRY3, FGB, FHL2, FLNA, FN1, GAPDH, GLUL, H1-10, H1-2, H3C15, H4C13, HLA-A, HMGB1, HNRNPA1, HNRNPA2B1, HNRNPH1, HNRNPH3, HNRNPK, HNRNPU, HSP90AA1, HSP90AB1, HSP90B1, HSPA5, HSPA8, HSPD1, IPO7, JUP, KPRP, KRT1, KRT18, LDHA, LGALS1, LMNA, MYH9, NPM1, PCBP1, PFN1, PIP, PKM, POLR2H, PPIA, PPP1CB, QARS1, RACK1, RAN, RIDA, RNPS1, RPL11, RPL12, RPL13, RPL14, RPL15, RPL17, RPL18, RPL28, RPL30, RPL31, RPL7, RPL7A, RPL8, RPLP0, RPS13, RPS14, RPS15A, RPS16, RPS18, RPS19, RPS2, RPS20, RPS24, RPS25, RPS26, RPS3, RPS3A, RPS4X, RPS5, RPS6, RPS8, S100A10, S100A7, S100A8, SEC14L1, SERPINH1, SLC25A5, SLC25A6, SNX29, SOD1, SRP14, SRSF3, TCP1, TMSB4X, TRIM21, TUBA1A, TUBA1B, TUBB, TUBB4A, TUBB4B, TUFM, UQCRC2, VIM, YWHAZ, ZDHHC20
Column: mmc13.xlsx-Sheet1-Unnamed_2

Paper: PMC12490235
